Source: Rummagene, which extracts columns of genes from supplementary tables. Genes are given as human symbols even where the study used another organism, and not in the table's order.

Genes (322): RBBP7 HSPA5 RAF1 KRT14 TUBA1B ATXN7L3 GNB1 RPS23 MLF2 CDC42EP1 ATXN7L1 VDAC1 TAF10 KPNA1 IRS4 STUB1 CNP YTHDF2 TARS2 TIMM8A CYB5R3 NOP56 SKP1 DNAJB6 PPIA KPNA5 UBL4A HSP90AB1 MAGED2 PTGES2 HSPA4L SUPT3H RUVBL2 KPNA2 PSMA4 SUMO3 PSMA8 TCP1 RAB1A RPS17 TAMM41 RPS3 RPLP0 AHCY TADA2B TTC1 MYOG MCCC1 HSPA4 CFAP69 RPS16 YBX3 SERPINH1 SF3B3 KAT2A USP22 CLN5 TOMM20 ABHD14B KCNH4 RACK1 ENY2 TAF5L SAR1A SUCLG1 TIMM8B TAF9 MYL6 NME2 PSMD6 SDF2L1 MSI1 TRRAP ACTB RPS25 CDC42 CCT8 DNAJA3 HSPD1 EIF3A CHEK1 SSBP1 TUBB4B RSF1 RPL38 COPZ1 ZYG11B PSMD8 RPL8 TADA3 EEF1A1 STIP1 GP1BB FLG UTP14C RUVBL1 ATP5F1B ZNF596 NACA LYPLAL1 MAP7D1 DNAJA2 DNAJB1 H2AC8 NAP1L1 HSP90AA1 EIF4G1 HSPA6 MAGED1 ELOB CCT2 PSMB2 H3C12 H4C16 TBP DENND4C HADHB USP9X ACAA2 SF3B5 BAG6 CCT3 ATP1A1 TUBB2B HSPA9 TUBB CNOT1 DCAKD COPG1 RPS27 COPA CDK1 DNAJA1 EIF4A1 RAP1B PCYT1B GNAI2 SUPT20H HSPB1 DNAJC7 PRSS1 TAF6 ACTC1 SLC25A5 SLC3A2 RPS18 ATP5F1C RPA2 TOMM70 TUBA1C MYCBP SDF2 CCT6A HSPA8 VPS41 ARMC2 RPS3A RAB5C PPP6C MSI2 BAG2 TUBB6 MBLAC2 KPNA6 ATP5ME ACAT1 CCT7 CCT5 ENO1 RPS2 KRT2 CS CAD HSPA1L RPS27A RPS5 WDR77 TIMM13 RNF126 MYC FASN PSAP ALDOA SLC16A1 PSMA3 RPS4X COX4I1 CTAG1B DRAP1 FASTKD4 ELOC GTF3C2 PCBP1 ZWINT COX7A2 PYCR2 CCT4 PEX19 HRNR RPS7 H2BC12 GP1BA POLDIP2 COPB2 TCF25 RAN TELO2 CSE1L GAPDH NPM1 KPNB1 PSMA5 RAB11B STRAP NDUFAF4 MYOF HNRNPH1 HERC4 RPLP1 RIPK1 HSPA2 GP5 DHX29 MAIP1 HNRNPK RPS6KA3 CSDE1 TBC1D15 KRT6A PSMB6 ATXN7L2 PSMC3 PKM LDHB IGF2BP3 PRKDC KRT10 SNAPC5 GP9 NME1 PRDX1 HELLS AP2S1 DNAJB4 EIF3D FBL TADA1 GRN TUBB2A NEU1 TUBB4A SGF29 RPL23 HSPA1B ACSL1 HNRNPUL2 TRIM28 COA7 DYNC1H1 DYNLL1 SUPT7L PSMD3 ACACA GCN1 FANCD2 HSPH1 TAF6L TAF9B RCN2 POLR2B RHOC EEF1G KHDRBS1 PYCR1 RAB7A TAF12 POLR2L COPB1 KRT1 BSG YWHAE CORO1C ATXN7 FLT1 KRT9 TPD52L1 PYCR3 KAT2B ATP5F1A ACTR2 UQCRC2 PCBP2 FRG1 LDHA DNAJB11 EEF2 DDB1 EIF2S3 FBXO3 HAX1 TFAM IDH3A WDR6 SLFN11 DNAAF5 ARCN1 HK1 SAGE1 PLIN3 GET4 C1QBP RPL24 COPG2 RPL22 HNRNPF HSPBP1 YWHAG DDX17 SLC25A3 KRT5 HNRNPM HADHA
Column: 41421_2022_489_MOESM2_ESM.xlsx-Proteins-Unnamed_1
Caption: purified from HEK293 cells at an overall resolution of 3.7 Å (Supplementary Figs. S2, **S3**)  Supplementary Table S3

Paper: PMC9681738
